Paper: PMC4332835
Gene lists read by software from the paper's tables and supplementary files (Rummagene). Names were converted to human gene symbols, whatever the organism studied; row order is not kept.

Column: v1.xml-Table_1-Cytokine_or_chemokine
Genes (8): IL9, TSLP, IL13, IL6, IL5, IL4, CCL5, IL15
